Paper: PMC9540204
Gene lists read by software from the paper's tables and supplementary files (Rummagene). Names were converted to human gene symbols, whatever the organism studied; row order is not kept.

Column: fcell-10-990034.nxml--Gene
Caption: (0.03528 * GZMB) + (−0.048 * IFI30). The coefficients result was also shown in **Table 3**  Coefficient of 9 immune-related prognostic genesCD74PLXNB1THBS1PTK2UNC93B1PPBPCXCL12GZMBIFI30
Genes (9): CD74 CXCL12 GZMB IFI30 PLXNB1 PPBP PTK2 THBS1 UNC93B1
